Source: Rummagene, which extracts columns of genes from supplementary tables. Genes are given as human symbols even where the study used another organism, and not in the table's order.

Genes (1580): NUP160 ACACB TXN SNRPN HUWE1 GGA3 PLK1 TOP1 HAUS2 ABLIM1 VAMP3 EPHA2 MED1 VAT1 MLEC CSDE1 RPL7 CAPZA1 FERMT2 NUMA1 LSG1 DDX6 LRPPRC KRT14 XRN2 RPS9 TALDO1 MTREX CEP44 AP3S1 ARFGAP3 PRPF3 ELP1 GSK3B PRKAG1 FNBP1 PIGU HDLBP SNCA JPT1 RAB12 RPL27A ITSN2 PEF1 TSFM FLT1 RELCH CDC27 PRMT5 FKBP15 TUFM TXNDC9 TRIM28 DDX47 KPNA3 TBCB KRT2 MAPT CORO1C N4BP1 FARSB TOMM40 SNAP23 DOLPP1 SRPRA NCKAP1 RAB1B CEMIP2 PES1 DIS3 PHF8 CHMP2B BAG2 EML4 BAG3 ATP5PB GNL3 TOM1 RBM10 XPO1 TANC1 NMD3 IST1 CEP43 PRDX2 USP9X GANAB NOP56 CTPS2 GRWD1 XRCC6 PEX14 STK26 GPX4 RPL38 RPS11 PHB2 PPAN-P2RY11 PYGB ATP5F1A PRMT1 EIF4A1 PI4KB PPP1CC NUP93 G3BP1 USP8 NUMB ACACA PRKACA SAE1 SKP1 DBNL H2AZ1 NEDD1 RARS1 WDR45 SLC16A1 NOP16 SF3B4 IPO7 EPB41L2 RPL24 CCT8 DNAJC13 DCP1A SMARCD1 MAD2L1 SNRPA1 EFHD1 PRPS1 PABPN1 TBCE CLMN CIAPIN1 IARS1 DAD1 PEAK1 ATG2B CSNK2A1 NAA15 ARPIN-AP3S2 DPYSL5 NUP98 AP2B1 SPTAN1 PXN MCM2 DDX27 SCIN CYB5R3 RAB13 IRAK1 PTPN13 MIS18A HAUS7 CAND1 MTA2 PHAF1 TACC3 RBMX RAI14 ECH1 DHX29 ATP5MK ZYX ANP32A RTN4 PARD3 ABR WDR70 HSPA1B YWHAQ DYNC1I2 NOSIP CCT4 CBL WASHC2C SNX9 SPART STX7 HNRNPA3 NEK1 DDX17 LIMCH1 RPS8 TARS1 SUMO1 RPS15A PSMD3 EIF3D TAF15 WARS1 INPP5F ARL13B SCYL2 SYNRG PUF60 NUDT21 CLPP SNRPF NUDT5 UBAP2L COTL1 CCAR2 SEC23IP CUL1 LSM12 UBE2M ZC3H15 DSTN CMAS XPOT RAE1 DVL1 PSMC6 ARHGAP35 RPS6 RPS12 FARP1 SNX1 NSD3 DCP1B PIP4K2C FADS2 DICER1 CCDC50 THOC2 NCAPG NUP153 FCRL3 ACTR2 DEPDC1B EIF3C NDUFS7 ELP6 CSTPP1 NUP155 CRMP1 FBN2 RPL37A BCAP31 SULT1A1 MT-ATP6 NME1 CCDC43 ARCN1 AKAP12 UFD1 MACF1 PRUNE1 YKT6 CFAP20 TP53 RPL35 ARL2 PSMC2 CPSF1 HSP90B1 DNMBP CDK1 METAP2 PAICS MKI67 TMOD3 LRP2 RPS16 DYNLRB2 PGRMC1 EIF5B SCFD1 PPP6C ARFIP1 PPP2R5D GNAS BRD4 ALDH18A1 CTPS1 TIMM50 PUM1 PGRMC2 BMS1 SF3A1 KIF23 PFN2 ATP5PD FXR2 HINT1 TJP2 LSM14A HSD17B10 H1-10 SRSF10 SRP14 SRM NKRF FAM114A2 BLVRA ARFGAP2 WDR82 ILF2 CBR1 ZNF598 TSLIG3B THUMPD3 RPS19 PARP1 FARSA EIF4G3 SNAP29 AAMDC LRRC59 LTV1 CIP2A OGT ERLIN1 RRBP1 ELOB RPL14 PEG10 ABCF1 MYL6 ARFGEF2 ZNF622 KATNAL1 EPRS1 DRG1 SCAMP3 PDCD5 EXOC3 CKB RAB5C LPP RPS15 RAB8A UBXN6 CCT6A PYGL UPF3B CDC37 GGA1 SNW1 GMDS SLC38A2 KIDINS220 PSMD1 EIF4G2 SHMT2 SMG9 DCTN2 PCNA CDC123 EIF4H HDAC2 NMT1 ARF4 RPAP3 YWHAG SMC1A ZC3H4 SLC6A15 NONO C1orf198 KIF2A TOX4 SKA3 EDF1 OSBPL8 RAB11A AHSA1 RAD51AP1 PSMD8 TMEM109 RPL36A LYAR YBX1 EIF3A ZBTB33 CIRBP ACTN4 SNRNP200 GAPDH H2AC1 RPL34 RPS13 FLOT1 RECQL HNRNPU RAD50 ILF3 NCLN RPL17 EIF3F MRTO4 EMD SNX2 SMAP2 MSH6 U2SURP SEC24A FAM91A1 GAB1 DNHD1 SSRP1 WDR81 UPF1 BCAS3 HYOU1 SH3GL1 VANGL1 PDAP1 RPL10 CACYBP EDC4 NUP133 WDR3 RFC5 TTF2 DHX9 DVL2 HNRNPM NDUFA9 MYH9 EPS15L1 KHDRBS1 WDR44 MOB2 CPNE8 YWHAZ TRIR CRYBG3 PI4KA GNL2 ATP2B1 CSNK2B FMR1 GOLPH3 ARHGAP21 RAB18 PDLIM5 TRIM25 DPM1 CBX3 AAR2 EFR3B HNRNPR TNIP1 SLC7A5 RAB6A RPS24 BSG EPS15 KARS1 C1QBP PDCD6 H3C7 THRAP3 AFTPH ABCE1 GOLGA5 SEPTIN7 LYPLA2 PC N4BP2 WDR77 WWOX CCNT1 PABPC1 DNAJC7 OXSR1 STT3B RPL18 RPS28 NSFL1C TUBB4B SERPINH1 NCAPH RPL15 HIP1 YTHDF2 PAPOLA UBE2D3 ACTA1 CEP170B ARL1 LDHA XIAP CANX CSNK2A2 USP39 DDX19B DDX39A AHNAK2 NPEPPS TUBA1B RPS18 PABPC4 TNKS NUP107 RAB14 LONP1 EFTUD2 HSDL2 SCML2 MRE11 PPIA RPS27 PSMD6 NPLOC4 DNMT1 TNIK RPL22 MEGF10 MCM5 CNN3 EIF3J PLEKHG5 PSMD11 LCP1 DST PDCD6IP ATXN2L FBL TIGAR DPYSL4 HRNR PSME3 MAP4K5 SLC25A11 BAZ1B UBE2I RPL29 EIF3B ARHGEF2 MAPRE2 MAEA VRK1 HSPA4 PSMC5 RPL19 NSF NUDCD3 RPL5 PPP6R3 ZFR NACA ATAD3A EIF6 PTBP1 RPL27 DNAJA3 CCDC22 SEPTIN9 RPL12 VAMP2 RPS14 APC FLNC HDAC1 VPS50 RPL11 WDR18 ZNF207 TRAPPC2L SRSF9 RAB10 SRP68 GAREM2 RPL28 LARP1 HCFC1 PPP1CA RANBP3 NSDHL DDX39B SPCS3 GTF2I AP4M1 CAST PALM RNPS1 TECPR1 USO1 SNRNP40 CHERP ASCC3 SRCIN1 SRRM1 CC2D1A KLC1 RPLP1 SDHA STK24 GIGYF2 PPME1 HLA-A TUBB6 PLOD1 MICOS13 AP2A1 FEN1 ARHGAP17 NUFIP2 PFKL CDV3 ATP5PO MAOA RRAGA SVIL HSPA9 PPP2R1A ELP4 EPB41L1 SH3GLB2 NDRG1 ETF1 ACOT9 RPL30 SF3B1 UBAP2 CKAP4 PAK2 EIF5A TBC1D8 HNRNPH2 RPS3 CAMSAP1 S100A11 NUP62 TBC1D14 DYNC1LI2 MYBBP1A PSMC4 RABEP1 PRPF38B MRPS5 JUP RPLP2 TIMM44 TXNL1 CUL4B CNOT1 XRCC5 ARF1 KRT8 PTPRZ1 CDC5L AP3B1 CSE1L CFDP1 PDLIM1 ARHGAP1 MTHFD1 TNKS2 HECTD1 HNRNPK RAB1A HNRNPF GFPT1 CSRP2 KHSRP CCDC85C DENND4C CPNE2 TFCP2 PPP2R2A TNPO1 MRTFB PTPN11 NAMPT MCCC1 DPYSL3 FCRL1 DCTN1 AHNAK CNOT12 MYL12B TUBGCP2 RPL4 TIMM23 TBK1 PRKAA1 TMEM33 FXR1 MCCC2 CDK2 UQCRC1 CPSF2 RPS3A DDOST DDX24 SF3B5 SNU13 DSG2 TM9SF3 ABCF2 UBFD1 LIMA1 ATP5MF-PTCD1 C1orf122 VAMP8 RAB11FIP2 STIP1 HGS LPCAT1 RPS27A SND1 RPL13 CNP DNAJC11 CORO1B ATP1A1 HAUS4 SEPTIN11 SEPTIN6 SET CCDC25 MAGED2 RPS21 TEX10 AKAP1 EHBP1 KANK2 RPL36 YTHDC2 BASP1 TRIM9 CFL1 GIPC1 KATNA1 LMTK2 IGBP1 IGF2BP3 NAE1 RELA AP4E1 INTS3 MTMR9 SRRM2 SMC3 BCLAF1 SERBP1 CPSF3 TOMM22 SLC4A7 MRPS24 TRIP6 LRRC49 CSTF2 HNRNPH1 HSP90AB1 LSM3 KIFBP CKAP5 EIF4ENIF1 OAT NR3C1 MDC1 ZNF326 PRKCSH RPL13A EWSR1 SLC25A13 NASP KIF1B ARF6 NSUN2 SEC16A PHACTR4 RANGAP1 PIP4K2B HSD17B4 YTHDF1 ATP5F1C E2F4 HM13 YBX3 STUB1 KRT1 API5 AFDN ARF5 AAAS PHGDH BUB1B NCK2 HSPH1 CSTB MTMR6 MAP1B LSR UBE3A SMN2 TRIM23 YARS1 DPYSL2 BRCC3 TNRC6B PFN1 ACAT1 SRSF1 TSLIG3A RFC2 RANBP2 MAP4 EIF4A3 ITCH EIF3E KLC2 CRKL EEF1D KRT19 HAT1 DIAPH3 TPR IQGAP1 VCL DNM2 PSPC1 DCAF7 CYFIP2 PARK7 STAT1 EPB41L3 RPS10 OGA WDR6 MYO1B HACD3 CSNK1A1 MATR3 PSMD14 MARK3 FLNB PSMD4 CAPZB PKP2 ADD1 ENO1 COLEC10 FUBP3 DNM1L QNG1 BUB3 TACC1 DYNLL2 PDLIM3 AP2A2 MIS18BP1 RPL7A TXLNG RAB11FIP5 CAPZA2 SSR4 LMNA MAP7D1 STAT3 ARL8B DNAJB1 PFDN2 ST13 IPO9 SYNJ1 SH3GLB1 HMGN1 LUC7L2 RAP1B IRS4 ITGB1 EFR3A TWF1 RAB2A BRIX1 SAFB2 VARS1 YWHAB PRDX6 NBEA PPM1G USP10 RPS5 SEC61A1 PARG CD2AP NAA10 PARP14 LDHB APPL1 CPSF6 MAP2K1 RPL10A AP3M1 COPA UBA1 PFKM RPL18A RBM17 KHNYN TRIP13 EIF2S1 EIF2S2 PRP4K ZCCHC8 MYH10 SSR3 GAK NUMBL RRAGB RBFOX2 VDAC3 CUEDC2 RPL3 NDUFS8 UBE2O RPS2 FTSJ3 EGLN1 BTF3 LNPEP H2BC3 PPAT EIF4E EBP NIFK RTN3 PPP2CA PDZD11 KIAA1671 VAPB PAK4 RPL9 GART STAM2 RYR2 CCT5 PFDN5 GEMIN5 RABGEF1 ENSA XRN1 CCDC6 SFXN1 IGF2BP2 RPL23 STK38 DEK EIF3H PRPF6 PRPF19 NAT10 NNT MICAL3 MACROH2A1 CRK NOTCH2 TBL3 HNRNPUL1 TUBB ANK3 CCT7 ARMC5 LMCD1 HSP90AA1 PLIN3 C11orf58 RPL8 KTN1 HADHB NAP1L4 RAB35 SPAG9 PA2G4 SF1 RSL1D1 SLC12A2 KPNA6 DDX10 MBD3 IBTK DCTPP1 SRSF7 PGAM5 RAB3IL1 RAB3IP MTDH ACOT1 CHTOP TUBB2A H4C11 NARS1 MSH2 SFPQ DLG1 PPP2R2D LUC7L3 ARAF CCT2 PRDX1 CCDC86 SARS2 SF3B2 MAP4K4 KRT9 HARS1 ESYT2 TLN1 SLC25A3 LMNB2 TAF7 FUBP1 MAP7D3 PPP1R2 COPS8 CLTC HSD17B12 SHTN1 HP1BP3 TPM3 RPL26 KCNQ2 PASK COPG1 KIF11 CYB5B IFIT5 SLC44A4 NECTIN2 TES PFKP SCAMP1 DNAJA1 RAPGEF6 MAPRE1 YWHAH RRP12 EEF1A1 VDAC1 HSPA8 DNAJC2 RPS26 YTHDF3 EIF4B PACSIN2 ACBD3 RALY RUVBL2 PRKAR2A SNRNP70 ATP5MG COL6A3 USP5 HNRNPC EIF3I ACLY ABI1 RAN UBA2 TMEM97 PELO SF3A3 ATP6V1A CAPRIN1 NANP SAMHD1 COPE PRRC2A BAIAP2L1 MYO1C PRAF2 RUVBL1 TSR1 WDR36 CTCF STRN3 MAN2C1 EIF3CL ERCC6L KRT10 HNRNPA2B1 UNC45A COPG2 MAP2K2 SLC25A4 TXLNA TPD52 MYH14 OTUB1 VIM FASN RPS17 TBC1D15 UCHL1 RBM26 SREK1 EIF5 UQCRFS1 CLNS1A GPHN RPS6KA3 NOC3L RBBP4 WAPL CDCA3 VBP1 NCK1 CCT3 CYLD GK HSPD1 PTPN1 AGK NUP205 RTCB UBE3C EIF2A SEC24C SMG7 ACOT7 PCM1 FUS NUP54 PSMC1 COPZ1 SRRT RAPH1 CFAP36 CTNNA1 SRP54 APMAP PRMT7 SAR1A SEC22B ANKS1A SLC25A10 LARS1 NME4 SRSF11 LAMA2 YTHDC1 TAB1 SAFB TANGO6 PSIP1 HAUS5 CAP1 HNRNPD RABL6 ATXN2 LMNB1 CAMK2D ARFGEF1 STOML2 SON UQCRC2 CAPN1 HNRNPAB TUBB4A RAB9A ADAR PSMD2 COPS4 CYP26A1 SRSF6 TP53BP2 CYFIP1 OR1D2 RPL21 MTCH2 SLC1A5 SKIC2 EXOSC2 KPNA2 POP7 NEBL SUMO3 MCM4 CARMIL1 HAUS3 HSPA5 PSMD13 ACIN1 DDX23 MTPN RRS1 BAZ1A ACSL3 PCNP IPO5 CDIPT SLC25A6 ZC3HAV1 DBN1 SUPT16H CAMK4 TTK CAD GAPVD1 PRDX3 MACROH2A2 DVL3 PPA1 PRPF8 FKBP8 MCM7 ZMYM4 EEF1G TIPRL LBR FTO SLC25A5 NDUFA10 TARDBP DHCR24 RBM39 ASNS SNRPC IDH3B MARCKS PDXDC1 RACK1 TRA2B PARVA APBB1 PLEKHA5 RANBP6 KLC4 HBS1L PPP1R37 SMAP1 ALDH3A2 UBE2E2 LRWD1 NUP214 KIF5B YARS2 EIF3G SNRPD1 KRT5 SYNCRIP ABCD3 USP14 EIF4A2 MOB4 PALD1 CHUK SSB RPN2 DDX3X ALDH1A2 EIF3K LRRC40 ANK2 UBE2N ALYREF PDIA6 CRNKL1 FKBP4 IPO8 MT-CO2 RANBP1 TUBB2B NEK9 WDR62 OCRL EZR WDR41 SLC35E1 DDX21 AGFG1 VPS4B DDX5 WDR11 ARFGAP1 PLS1 SH3D19 RBM14 MAT2A PPP6R1 RPA1 MARK2 SMC4 ATP5F1B RAC1 AAK1 SNRPG COX4I1 DDX46 ATAD1 PIH1D1 ELP5 UTRN ZDHHC5 RTRAF MYO6 ECD RNF114 SWAP70 STEAP3 RAB11FIP1 TPD52L2 HNRNPUL2 DNAJA2 HLCS STMN1 WASL EXOSC6 SQSTM1 DDX18 TUBA1C DLGAP5 DHX15 ATP2A2 PPP1R12A RPSA SNRPD2 LENG8 LPCAT3 ERLIN2 DDX1 PLS3 COPB1 HNRNPA0 POLR2H AHCY ADD3 ABCB7 LRRC47 PNN AHCYL1 UHRF1 HDDC2 GTPBP1 DSP SURF4 ZFYVE16 MB21D2 RAB7A SMARCA5 OIP5 ZNF468 AARS1 PRKDC TDRD3 VCP FAR1 SUPT5H PSMD12 CNN2 RPL35A PTPN12 AP2M1 GMPS VCPIP1 CS ARPC2 HNRNPL TRIP12 DOCK7 TRAP1 KDELR1 AKAP8L TCOF1 CTNND1 DARS1 NXF1 TRMT112 KPNB1 RRP1B PLRG1 PRRC2C PCBP1 RPS23 NPM1 UBTF PCCA U2AF2 CTTN TAGLN2 SLK GPRIN1 NAP1L1 ANKRD17 LIG3 PRPSAP2 EEF1B2 EFHD2 HAUS1 DYNC1LI1 ATP6V1B2 PDHB RPN1 ARHGEF26 EIF4G1 NOLC1 PSMD7 STX12 DPCD RPL23A VDAC2 RPF2 OFD1 ZC3H11A AIMP2 SLTM DHX30 LRBA TMPO REPS1 OSBP FAU IMPDH2 PSMC3 ITSN1 CALD1 CLINT1 SRPRB TJP1 RHOA ERC1 CEP55 CBS PICALM SEC23A GPATCH1 VAPA GCN1 SEPTIN8 DLD SMCHD1 EXOC4 ACTR1A G6PD EPB41 USP7 SLC2A1 RPL32 MAVS HNRNPA1 YWHAE MOB3B H2BC5 EXOC5 TCP1 CSTF2T MCM3 CAPZA3 DDX54 NRBF2 PFDN6 BRAP SCRIB ELAVL1 FLNA MICALL1 EIF2S3 HNRNPDL MAPK9 DDX50 HAUS6 MOV10 CNIH4 MCM6 SUGT1 VPS35 STRN4 ACTG1 DUT AP3D1 DHFR GTPBP4 NUDC CALM2 CCDC124 USP15 SLC12A6 NUP88 KRT18 STRAP RPLP0 HNRNPH3 IGF2BP1 PCCB SCAMP4 TPX2 PPP1CB RPS20 KIAA1549 RPL31 GSK3A AK1 NOP58 TUBG1 PCBP2 RGS22 RAB21 RHEB EMC1 EHD4 FIP1L1 HAUS8 MRPS11 RPS4X TPGS1 ERBIN EIF3L RPS7 SRP72 RAB5A RPL6 GLRX3 RALGAPB ATP9A AGO2 RER1 SYAP1 STAU1 BCAS2 ROS1 RDX FAAP20 RABGAP1 NOPCHAP1 LRP8 HK1 CHORDC1 PKM PRPF31 ZMYM1 PKN2 GSPT1 RCC2 SNRPD3 TBC1D12 ANKHD1-EIF4EBP3 RAP2C STT3A TTC28 R3HCC1L BLTP3B DHCR7 KEAP1 U2AF1 GCLM BYSL EEF1E1 SMC2 H1-2 POLR2E PPP1R10 DIAPH1 ANXA2 LUZP1 CHD4 ESYT1 GLUD1 TOP2A RFLNB STEEP1 TECR NOP2 PGD CEP170 WIPI2 DYNC1H1 OCLN EEF2 FLOT2 SF3B3 COXFA4 RPS25 NUCLEOLIN HK2 RPL7L1 SNRPE EBNA1BP2 PHB1 COPS6 PYM1 FKBP3 NIBAN2
Column: JCB_202008037_TableS1.xlsx-raw_data-PreyGene
Caption: SH3BP5 proximity proteins were related to vesicle trafficking including Rab11a (Fig. 3 A and **Table S1**)  provides a summary of high-confidence SH3BP5 interactors using a SAINT score cutoff of ≥0.89 (BFDR ≤ 0.01)  Click here for additional data file

Paper: PMC8221736
